Paper: PMC11591473
Source: Rummagene, which extracts columns of genes from supplementary tables. Genes are given as human symbols even where the study used another organism, and not in the table's order.

Column: antioxidants-13-01315.nxml-Table_1-Symbol
Genes (10): GSTT1, GSTP1, MAF, CAT, GSTM1, FTL, CREBBP, GPX1, SOD1, HRAS
